Paper: PMC4589549
Gene lists read by software from the paper's tables and supplementary files (Rummagene). Names were converted to human gene symbols, whatever the organism studied; row order is not kept.

Column: 10549_2015_3576_MOESM2_ESM.xls-Pitx2_Assembled_-_Wnt_Plate_mod-Unnamed_0
Caption: Supplementary material 2 (XLS 39 kb)
Genes (90): APC, AXIN1, AXIN2, BTRC, CBY1, CCN4, CSNK1A1, CSNK1D, CSNK1G1, CSNK1G2, CSNK1G3, CSNK2A1, CSNK2A2, CSNK2B, CTNNB1, CTNNBIP1, CXXC4, DACT1, DKK1, DKK2, DKK3, DKK4, DVL1, DVL2, DVL3, EP300, FBXW11, FGF4, FOXN1, FRAT1, FRAT2, FRZB, FZD1, FZD10, FZD2, FZD3, FZD4, FZD6, FZD7, FZD8, FZD9, GSK3A, GSK3B, KREMEN1, KREMEN2, LEF1, LRP5, LRP6, MYC, NHERF1, NKD1, NLK, PITX2, PORCN, PPP2CA, PPP2R1A, PYGO1, PYGO2, SENP2, SFRP1, SFRP2, SFRP4, SFRP5, TCF7, TCF7L1, TCF7L2, TLE1, TLE2, TLE3, TLE4, TLE6, WIF1, WNT1, WNT10A, WNT10B, WNT11, WNT16, WNT2, WNT2B, WNT3, WNT3A, WNT4, WNT5A, WNT5B, WNT6, WNT7B, WNT8A, WNT8B, WNT9A, WNT9B

Column: 10549_2015_Article_3576.nxml--Gene_tested
Caption: array analysis (Supplemental Table 1) [12]. Within the 67-gene signature, 5 genes, TWIST1, PITX2, S100A**3**  Estimate of the effect of fold change in gene expression on time to recurrence in the 30 patientsPITX2TWIST1HSPB27DUSP9ID1IGFKRT19PDGFRLPIRS100A3SLAC2SNAIL1
Genes (10): DUSP9, ID1, IGF1, KRT19, PDGFRL, PIR, PITX2, S100A3, SNAI1, TWIST1
